Paper: PMC11612503
Source: Rummagene, which extracts columns of genes from supplementary tables. Genes are given as human symbols even where the study used another organism, and not in the table's order.

Column: 41598_2024_76083_MOESM3_ESM.docx-0-Unnamed_0
Genes (5): AKR1B10, BCR, CA2, DHRS9, ZG16
